Paper: PMC6217926
Gene lists read by software from the paper's tables and supplementary files (Rummagene). Names were converted to human gene symbols, whatever the organism studied; row order is not kept.

Column: NIHMS78389-supplement-Suppl_Table_2.xlsx-Supplementary_Table_2-Supplementary_Table_2_Lists_of_highly_validated_ASD_genes
Caption: binders in a compiled set of ASD genetic risk candidates from the SFARI database (**Supplementary Table 2**)
Genes (482): ABAT ABCA10 ACE ACHE ADA ADCY3 ADCY5 ADK ADNP ADORA2A ADRB2 AFF2 AGAP1 AGBL4 AGMO AGO1 AGTR2 AHDC1 AKAP9 AMPD1 AMT ANK2 ANKRD11 ANXA1 APBA2 APH1A AR ARHGAP32 ARHGAP5 ARID1B ARNT2 ASH1L ASMT ASTN2 ASXL3 ATP10A ATP1A3 ATP2B2 ATRX AUTS2 AVPR1A AVPR1B BCKDK BCL11A BICDL1 BRCA2 BST1 C4B CA6 CACNA1D CACNA1E CACNA1F CACNA1G CACNA1H CACNA1I CACNA2D3 CACNB2 CADM1 CADPS2 CAMK2A CAMK4 CAPN12 CAPRIN1 CASK CC2D1A CCDC88C CCDC91 CCT4 CDC42BPB CDH10 CDH22 CDH8 CDH9 CEP41 CGNL1 CHD2 CHD8 CHRNA7 CIB2 CIBAR2 CIMAP1D CLN8 CLTCL1 CNKSR2 CNOT3 CNR1 CNTN4 CNTN5 CNTN6 CNTNAP2 CNTNAP4 CNTNAP5 CSNK1E CTCF CTNNA3 CTNNB1 CTNND2 CTTNBP2 CUL3 CUL7 CUX1 CYLC2 CYP11B1 DAPP1 DDX3X DDX53 DEAF1 DENR DIP2A DIPK2A DISC1 DIXDC1 DLGAP2 DLX2 DLX6 DMXL2 DNER DNMT3A DOCK1 DOCK8 DPP10 DPP4 DPP6 DPYD DPYSL2 DRD3 DSCAM DST DUSP15 DVL3 DYRK1A EFR3A EHMT1 EIF3G EIF4E ELAVL2 ELAVL3 ELP4 EMSY EN2 EP300 EP400 EPC2 ERBIN ERG ERMN ESR2 ESRRB ETFB EXT1 FABP5 FAM47A FBN1 FBXO33 FBXO40 FEZF2 FHIT FOXP1 FOXP2 FRK GABRA4 GABRB1 GABRB3 GALNT13 GALNT14 GAS2 GGNBP2 GIGYF1 GIGYF2 GLIS1 GLO1 GNB1L GOLM2 GPC4 GPC6 GPHN GPR37 GPR85 GPX1 GRID2 GRIK2 GRIK5 GRIN1 GRIN2A GRIN2B GRIP1 GRM7 GSTM1 GTF2I GUCY1A2 HDLBP HECTD4 HECW2 HIVEP3 HLA-A HLA-B HMGN1 HNRNPH2 HOMER1 HRAS HS3ST5 HSD11B1 HTR1B HTR3A HTR3C ICA1 IL1R2 IL1RAPL1 IL1RAPL2 ILF2 INPP1 INTS6 IQGAP3 IQSEC2 IRF2BPL ITGB3 ITPR1 JMJD1C KAT2B KAT6A KATNAL1 KATNAL2 KCND3 KCNJ10 KCNMA1 KCNQ2 KCNQ3 KCTD13 KDM4B KDM5B KDM5C KDM6B KHDRBS2 KIAA1586 KIRREL3 KMT2A KMT2C KMT2E KMT5B KRR1 LAMA1 LAMB1 LEP LMX1B LRBA LRFN5 LRP2 LRRC1 LZTR1 LZTS2 MACROD2 MAGEL2 MAOA MAPK3 MARK1 MBD1 MBD3 MBD4 MBD5 MBOAT7 MCM4 MCM6 MCPH1 MDGA2 MECP2 MED13L MEF2C MEGF10 MET MFRP MIB1 MNT MRTFB MSR1 MTF1 MTHFR MTOR MYH4 MYO16 MYO1E MYO9B MYT1L NAA15 NAALADL2 NACC1 NAV2 NBEA NCKAP1 NCKAP5 NCOR1 NDUFA5 NEXMIF NFIA NINL NLGN1 NLGN3 NLGN4X NLGN4Y NPAS2 NR1D1 NR2F1 NR3C2 NRCAM NRP2 NRXN1 NRXN2 NRXN3 NSMCE3 NTNG1 NTRK1 NTRK3 NUAK1 NUP133 NXPH1 ODAD4 OPHN1 OR1C1 OR2M4 OR2T10 OR52M1 OTX1 OXT OXTR P2RX5 P4HA2 PAH PARD3B PAX5 PCDH10 PCDH11X PCDH15 PCDH9 PER1 PHF2 PHIP PHRF1 PIK3CG PITX1 PLCB1 PLN PLXNA4 PLXNB1 POGZ PON1 PPP1R1B PPP2R1B PPP2R5D PREX1 PRICKLE1 PRICKLE2 PRKCB PRKDC PRKN PRODH PSD3 PTBP2 PTCHD1 PTEN PTGS2 PTK7 PTPN11 PYHIN1 RAB2A RAB39B RANBP17 RAPGEF4 RBFOX1 REEP3 RELN RERE RGS7 RHOXF1 RIMS1 RIMS3 RIT2 RNF135 ROBO2 RPL10 RPS6KA2 RPS6KA3 SATB2 SBF1 SCFD2 SCN1A SCN2A SCN4A SCN9A SDC2 SEMA5A SETBP1 SETD2 SETD5 SETDB1 SETDB2 SEZ6L2 SGSM3 SHANK1 SHANK2 SHANK3 SHOX SIN3A SLC12A5 SLC1A1 SLC22A15 SLC22A9 SLC25A12 SLC27A4 SLC38A10 SLC4A10 SLC6A1 SLC6A3 SLC6A4 SLC6A8 SLC7A3 SLC7A5 SLC9A9 SMARCC2 SMC3 SND1 SNTG2 SPARCL1 SPAST SRCAP SRGAP3 SRSF11 ST7 STK39 STXBP1 STXBP5 STYK1 SYN1 SYNE1 SYNGAP1 SYT17 TANC2 TBC1D5 TBL1X TBL1XR1 TBR1 TBX1 TCF20 TCF7L2 TDO2 TERB2 TERF2 TLK2 TMLHE TNRC6B TOP3B TRIO TRIP12 TRPC6 TRPM1 TSHZ3 TSPAN7 TSPOAP1 TTN UBE2H UBE3A UBE3C UBR5 UNC13A UNC80 USP45 USP7 VASH1 VIL1 VSIG4 WAC WDFY3 WNK3 WWOX XPO1 YWHAE ZBTB20 ZC3H4 ZMYND11 ZNF292 ZNF462 ZNF559 ZNF713 ZWILCH
